Paper: PMC11089374
Source: Rummagene, which extracts columns of genes from supplementary tables. Genes are given as human symbols even where the study used another organism, and not in the table's order.

Column: mmc2.xls-Table_S1-Table_S1_Differentially_regulated_genes_identified_from_RNA-sequencing_analysis_of_ALK_inhibitor_lorlatinib_treated_HepG2_C3A_cells_Related_to_Figure_6
Genes (82): ADRA1B, AMIGO1, ANKDD1A, ANKRD33B, ATP2B2, C19orf84, C1QTNF1, CA9, CACNB3, CBLN3, CDH24, CDKL5, CEP19, CFAP263, CHST15, CLDN20, CLDN9, CLEC18B, CPEB1, CUBN, CYP3A43, CYP3A5, CYP3A7, DBH, DIP2C, DNAAF4, DNAJC28, EVC, FTCDNL1, GFRA1, GGN, GPR162, GTF2H2, H4C3, HLA-DMA, HS6ST2, IGFN1, IQCC, KDM4D, KLF2, KLF7, LHX6, LRRC73, LY96, MOXD1, NOTCH2, NOXO1, NRG4, ODAM, OGDHL, PARP6, PDE5A, PNCK, PSTPIP2, RGPD3, RIBC2, RNF182, RTBDN, S1PR3, S1PR5, SCG5, SLC16A7, SLC22A4, SLC35E4, SNX19, SPEF2, SPTB, SULT1E1, SYT11, SYT15, SYT8, TAGLN, TINCR, TM4SF18, TMEM40, TNFRSF10C, TRIM39-RPP21, UGT2B4, UPB1, ZDHHC1, ZNF155, ZNF618
